Paper: PMC12384746
Source: Rummagene, which extracts columns of genes from supplementary tables. Genes are given as human symbols even where the study used another organism, and not in the table's order.

Column: AUR-18-1535-s006.xlsx-selected_variants-Unnamed_5
Genes (123): OCA2, NDUFS3, ACAD9, CAV3, GFER, B3GAT3, HARS2, AURKC, ITGB4, AGO2, CST6, CLCN7, CBS, SHBG, ABCB6, PDE10A, ALDOA, RAD54L, MYL2, RYR1, PTPRU, GRM7, CR2, PDE6B, CYP2R1, G6PD, GGCX, PKHD1, CD36, ARHGEF10, ATP1A2, RNASEH2B, F2, MTO1, ASPA, ASL, GIGYF2, CPT2, FMO3, GDF6, HSPB1, THRB, WDR72, P3H1, LIPN, PCK2, ANO5, GLE1, IDUA, PCCB, BARD1, TCF3, MPO, TECTA, CDON, F10, IMPG2, RARS1, SUGCT, MAT1A, CABP2, CORIN, EPCAM, FARS2, SEC23A, LRP6, PPP2R1B, MYH9, VWF, DSC3, TBXAS1, GALC, EIF2B5, ABCA4, SUMF1, GJB4, PAH, DPAGT1, PIK3R5, MYO3A, MYO7A, TCTN1, SERPINH1, NUP155, USH1G, FLCN, UBR1, ABCC2, MARS1, CILK1, GPI, SLC25A19, POP1, CFLAR, TSEN54, AMHR2, DHCR7, ALG8, PAX5, SCARB1, CACNA1E, AGPS, STS, BUB1B, POLE, GATA4, SGCA, MAP3K13, LDLR, CHRNE, EGFR, AMH, TTN, CUBN, MYH7, EPHA2, PAX8, ATP7B, TBX6, LSS, IL11RA, SGCD, NEK4

Column: AUR-18-1535-s006.xlsx-selected_variants-Unnamed_6
Genes (122): NUP155, TBXAS1, NDUFS3, PCK2, LDLR, TCF3, AGPS, RYR1, CR2, PCCB, SEC23A, CUBN, CLCN7, CILK1, ANO5, FLCN, LSS, AGO2, G6PD, GPI, PAX5, GIGYF2, TECTA, IDUA, MPO, PIK3R5, GALC, PAH, CPT2, CBS, P3H1, CD36, LRP6, MAT1A, ASL, GFER, PPP2R1B, SGCD, MYO3A, MAP3K13, GGCX, ATP7B, GRM7, RARS1, EIF2B5, SUMF1, CHRNE, MYH9, ALDOA, PTPRU, CAV3, MYO7A, GLE1, POP1, CYP2R1, USH1G, SHBG, GATA4, PDE10A, F10, MYL2, BARD1, DPAGT1, EPCAM, ALG8, CABP2, CORIN, ASPA, NEK4, PDE6B, ABCC2, B3GAT3, MTO1, DSC3, PKHD1, OCA2, IL11RA, ACAD9, CST6, BUB1B, EGFR, MYH7, UBR1, ABCB6, POLE, LIPN, FARS2, TSEN54, ARHGEF10, SUGCT, TTN, EPHA2, SGCA, ITGB4, STS, THRB, HSPB1, TBX6, VWF, GJB4, TCTN1, F2, CFLAR, HARS2, FMO3, ATP1A2, ABCA4, AMH, WDR72, AURKC, SERPINH1, CACNA1E, SCARB1, RAD54L, RNASEH2B, GDF6, SLC25A19, IMPG2, PAX8, CDON, DHCR7, AMHR2

Column: AUR-18-1535-s004.xlsx-tab2-Table_S4_Genes_in_the_modules_and_their_co-expressed_interactors_extended_modules_Legend_0_no_1_yes
Genes (532): CHGA, TRIO, SRI, CFTR, RNASEL, SOS1, BMI1, PRKG1, EEF1B2, LMNB2, CD3E, RHOB, SAR1B, TFRC, VIM, HAND2, TEAD1, NCAM1, ALMS1, RRM2B, PRKCD, MTRFR, PTAFR, TRIM21, TAPBP, TNPO2, UBE3A, POLR3A, NCOA3, MSH6, PBX1, PTEN, TP53BP1, DROSHA, BLTP3A, SNRPN, AXL, CHMP2B, WRN, MSH3, CLPP, STMN1, HNRNPH3, PICALM, SFPQ, AARS1, HNRNPH1, SMARCA4, PSAP, EPHA3, TRIP12, RNF168, PSMC3IP, TAP2, SUCLG2, GUCY2C, CCR2, EIF2S2, NFIA, TNFSF12, COP1, MX1, ACADVL, DHCR7, POR, MED17, ELP2, REEP1, TRIM24, XPA, PRNP, DCC, NEK4, IDS, NR1H4, UBE2I, SLC35A1, PRRC2A, P2RX4, MEF2C, BCKDHB, CSF1R, RAD23B, RAF1, DDX5, BARD1, NPTN, CD14, PRPF8, CAV1, AHCY, ATXN10, CSNK2A2, RGS2, EZH2, TLR3, COL11A1, PALB2, MLH1, MDM2, FUS, CDKL5, ROCK1, PALLD, ARIH1, TP53, HNRNPUL1, PDE4B, SRC, SMAD9, YTHDF2, VAPB, SHBG, YY1, CBL, SART1, TNC, TBP, SOCS1, FDFT1, PDHA1, GJC2, HNRNPU, CDK4, ATP1A2, PCMT1, PCM1, RO60, LARS1, ACACA, RPL11, DYRK1A, MED23, DLD, GJC3, SPTA1, SETDB1, SYNE2, CHEK1, ATP2A2, TFAM, GJA5, TBC1D1, SNTA1, HLA-DPB1, CCR7, RPN2, POLG, BICD2, HRAS, DDIT3, PIK3R2, DLG1, RIPK3, ADORA1, GSPT1, TRAF6, NBEA, DGUOK, EXOC4, SF1, TGFBR1, TGFBR2, EHMT1, CYP27A1, SOX10, SUPT16H, ICAM1, OAS2, CSNK1D, GEMIN4, SOD1, FASN, ISL1, MYC, GFPT1, ACO2, PGK1, C9orf72, RBBP8, ABRAXAS1, IL12B, HLA-DRA, GCSH, ATXN7, GATA3, DECR1, TREM2, GCDH, FBLN5, MSH2, ABL1, HLA-E, SYNCRIP, LTA, CDKN2A, RBM28, TDP1, DHFR, NIPBL, PHF6, CCDC8, SQSTM1, SP100, PSEN1, IRF1, FASTKD2, POU3F4, FAH, IQCB1, POLA1, IL10, RAPGEF1, TET2, PTPRU, TOPBP1, ALDH6A1, SH3PXD2B, APAF1, RAD51C, IFNGR2, SMAD1, HDAC4, EHMT2, ACTG1, EWSR1, TTI2, UIMC1, MRPL38, RPS4X, NRIP1, MRPS27, USP15, GAS6, MERTK, TNFRSF13C, MEN1, WIPF1, TLR7, DCP1B, ATP1A3, LGALS3, CUL7, SLC25A4, OMG, IL18R1, UBA1, TCP1, NEK1, NDN, PRKDC, RAD21, NUP214, CREBBP, EMD, TRIM5, GLA, ALDH18A1, CAVIN1, TLR8, UNG, MRE11, HNRNPD, PGM1, RARA, PIK3CA, TBX3, CHEK2, TLR4, BCS1L, STAT1, CIITA, PASK, TRAPPC11, TRIM17, CTLA4, PTPN22, IL2, VCAM1, IL1R1, SF3B4, IL12RB2, MYH11, HLA-DRB1, NR1H3, GMPPA, SLC7A7, ANK2, SMARCAL1, CD59, HK2, TRDN, FUBP1, IARS2, CAMK2G, SMAD4, PINK1, IFI30, SRA1, STK4, SOCS3, RBM8A, BRCA1, PPM1D, RASSF1, HMBS, NHERF1, ADCY9, FADD, RPS12, USF1, OGA, FLNA, CRIPTO, CLMP, GPX4, DHX9, IRF6, CACNA1D, BTK, ATN1, HLA-DPA1, ABCC8, HRC, IGF2R, IRF5, STAG1, MMACHC, TGFBRAP1, IL12RB1, SCGB1A1, HMGA2, NOS1, TNXB, BAX, RAD51D, HLA-DOA, MID1, FLVCR1, WFS1, DKC1, GSK3B, PTPN6, SEC23B, ARID1B, DDX39B, PGD, TNFSF4, PRKACA, SPTAN1, CHD3, WAS, ERCC5, ST7, INHA, SMC3, TRIM22, RYR2, EPHB2, IL23R, DIS3L2, SNURF, DMD, FN1, MATR3, ABCC1, BRCC3, RAD51, MAD1L1, UVSSA, BRCA2, MYLK, HLA-DQA1, SLC8A1, OAT, DLG5, ATP5PF, STIM1, MRPL42, IL6R, PKP2, FANCI, RP9, RPS14, CUL4B, SAMD9, MT2A, AXIN2, PDE4D, ACTA2, IL20RB, BICRA, MRPL43, ASPA, PDK3, ERCC8, ASXL3, VRK1, PTPN1, TRIM2, ABHD12, ATP1B1, RUVBL2, IRF4, TYROBP, WNT5A, GSTP1, IL18, AARS2, HGD, NQO2, SMC1A, TNF, CIC, GSTO1, APEX1, GSTM2, HLA-DRB5, ACTB, CASP3, NPM1, GNAI3, CD244, VEGFA, TIA1, PTPN11, VANGL2, CCT5, CAST, TYMP, RARS1, CBLB, TAP1, ARID1A, RAD50, DCX, RNF113A, BCL3, EFEMP2, PFAS, BRIP1, HLA-G, AURKA, IL1B, PML, CD96, GRHPR, DPYSL2, TSEN34, ZCCHC8, CUL3, GRN, PLN, IFNGR1, PLCE1, NBN, PARP1, MAPK1, CLIC2, PTDSS1, NLRP2, DYNC1H1, CASQ2, BCL2, SUOX, USP7, IRF8, EXO1, MAPT, TNNI3, EEF2, NDUFAB1, IL33R, HNRNPA2B1, RBM14, HNRNPDL, RUVBL1, EIF2S3, CCDC50, RPS3, SLC1A3, B2M, SRGAP2, WT1, HLA-DQB1, FOXP3, IL12A, IL36RN, CD44, AAAS, IFNG, ANK3, CACNA1C, TRAPPC2, SLC30A5, AKT1, PYCR1, CRLF1, NFIX, SF3B1, ISYNA1, PRKAR1A, HNRNPA1, DCXR, CASP1, IRF7, IRF2, CD226, NIPSNAP1, POLH, CUL5, IL21, SNIP1, NFE2L2, VCP, BAG6, DDB2, ABCB7, EIF3H, TLR9, APC, SPECC1L, GOT1, MKRN3, ATP2A1, OAS1, PIN1, RNASEH2A, ADCY5, SLC11A1, ENO1, RPS15A

Column: AUR-18-1535-s002.xlsx-geni_moduli_sfari_interactors-Table_S5_Genes_in_the_modules_and_their_SFARI_interactors
Genes (218): GATA3, TRIM2, IRF2, CD3E, RAD21, TREM2, PRKCD, TLR8, VCAM1, CIITA, P2RX4, IRF1, TNFSF4, ABL1, TLR3, ADORA1, BRIP1, OAS2, CRLF1, IL20RB, HLA-G, APC, RARA, PALB2, DDIT3, CD44, GAS6, EWSR1, CASQ2, IL21, PRNP, PLN, SNRPN, ACTA2, FLNA, TNXB, RNASEL, IRF6, RYR2, RRM2B, RAD51, CFTR, SLC7A7, PDE4B, BTK, CD96, FBLN5, ISL1, CD244, HLA-DRB1, IRF5, SNURF, ATP1B1, SLC8A1, CACNA1C, PRKACA, SOD1, SOCS1, WT1, BRCA2, NCAM1, SOX10, TLR9, IFNGR2, FOXP3, C9orf72, TBP, WNT5A, NR1H4, SLC35A1, GJC3, MT2A, OAS1, DHCR7, CAV1, MAPT, NOS1, AXL, PKP2, IL36RN, CCR2, TRIM21, HLA-DQB1, NBN, GSTM2, VCP, IRF7, TNNI3, BARD1, IL33R, PTPN22, HGD, ATP2A2, ATP2A1, HAND2, SRI, CAMK2G, MYH11, BRCA1, CTLA4, SCGB1A1, PSEN1, FAH, PTAFR, IL18R1, CYP27A1, POLG, IL12A, GJC2, PALLD, CDKL5, RGS2, IRF8, CHMP2B, ACTG1, PDE4D, CLMP, CSF1R, IFNGR1, ABCC8, HNRNPD, HLA-DOA, MAD1L1, GUCY2C, ATP1A2, IL2, ICAM1, DMD, FLVCR1, STAT1, B2M, HMGA2, CCR7, PHF6, IL12RB2, TRIM5, IL23R, ACTB, SP100, PTEN, TNF, CLIC2, IL12B, POU3F4, MID1, SOCS3, CD226, RAD51D, TLR4, WAS, GRN, MEF2C, WIPF1, HMBS, HRAS, FADD, MYLK, CDKN2A, PTPN6, IL6R, RIPK3, IRF4, GJA5, TRDN, RAD50, TYROBP, MTRFR, TNFRSF13C, SMAD4, SLC11A1, HRC, IARS2, CD14, CDK4, MRE11, BCL3, EFEMP2, AAAS, IL12RB1, TRIM22, IFI30, INHA, CHGA, CAVIN1, SAMD9, IL1R1, TYMP, WFS1, RAD51C, IFNG, TRAPPC11, PML, HLA-E, IL1B, TRIM17, MDM2, HLA-DRB5, HLA-DRA, ANK2, FUS, GMPPA, IDS, SQSTM1, GSTO1, PRKG1, HDAC4, TP53, IL10, ATP1A3, HLA-DQA1, TLR7, IL18, ANK3, HLA-DPB1, GLA, HLA-DPA1, CHEK2, LTA
